Paper: PMC8275603
Gene lists read by software from the paper's tables and supplementary files (Rummagene). Names were converted to human gene symbols, whatever the organism studied; row order is not kept.

Column: 41598_2021_93506_MOESM2_ESM.xlsx-STable_2-Supplementary_Table_2_Differentially_expressed_genes_in_iFTSEC283_cells_mock_versus_10µM_NE_treated
Caption: Total RNA (**1**)  Supplementary Information 2
Genes (110): ANGPT1, TGFB1, TNC, KRT7, H2BC3, RCAN1, H2AC16, THBS2, GPR161, MCAM, TTC3, H3C12, ID3, INSIG1, CEMIP, SIX4, ATOH8, TPM2, APOBEC3C, NMNAT2, NPTX1, EDN1, TFPI2, ABCC9, LDLR, ID1, PLAC8, SEPTIN5, SPATS2, VAT1L, EEF2K, H2AC12, ID2, NECTIN3, FADS1, LIMS2, PTGES, TMEM154, PLCB4, GFPT2, TES, PLAC1, BTN2A1, UST, TRIM5, NPAS2, IL7R, SCD, SREBF2, PLAU, PPARA, SVIL, IVNS1ABP, HSD17B2, OSBP2, KIF3C, ATF5, MMP1, CD55, TP53I3, KRT80, FHOD3, TRHDE, FGD1, MAN1A1, SOBP, FBXL16, LIX1L, MYL6, HSD17B10, CCDC110, CSRP1, ABCG2, KCNG1, STC2, SLC6A6, HSPB6, CDKN1A, RNF150, CD109, ENTREP3, IRF2BP2, MUL1, SERPINE1, FDFT1, MFHAS1, MSMO1, GATA3, FAM167A, LIF, C1orf54, VEGFB, NEDD4L, CNR1, CTPS1, NFIX, F2RL2, IZUMO4, BHLHE41, DNAJB9, ARL10, PDGFRA, EPB41L3, STARD4, LTBP4, PLEKHA7, KCNJ2, PCDH9, TMEM8B, ANKRD1

Column: 41598_2021_93506_MOESM2_ESM.xlsx-STable_5-Supplementary_Table_5_Differentially_expressed_genes_iniFTSEC283_p53R175H_cells_mock_versus_10µM_NE_treated
Caption: Total RNA (**1**)  Supplementary Information 2
Genes (23): LOX, KYNU, CCN1, FBLN5, AHNAK2, BGN, MCAM, CITED2, RCAN2, PLAC8, COBLL1, EGR1, ABI3BP, KRT18, POSTN, ITGA2, LRRC17, H2AC14, SCARA3, DSP, PLAU, MAPK13, DUSP1

Column: 41598_2021_93506_MOESM2_ESM.xlsx-STable_17-Supplementary_Table_17_Differentially_expressed_genes_of_iFTSEC283_cells_containing_Myc_regulatory_motif_mock_versus_10µM_NE_treated
Caption: Total RNA (**1**)  Supplementary Information 2
Genes (67): IVNS1ABP, MFHAS1, PLCB4, SREBF2, ANGPT1, CDKN1A, PLEKHA7, FAM167A, LIX1L, SERPINE1, THBS2, TPM2, MYL6, LIMS2, TTC3, PDGFRA, KCNJ2, PCDH9, PLAU, STC2, OSBP2, PLAC1, ATOH8, F2RL2, FADS1, SIX4, EEF2K, ATF5, LIF, KRT80, IRF2BP2, H2BC3, C1orf54, BHLHE41, UST, SPATS2, NEDD4L, SLC6A6, TNC, CNR1, FHOD3, SVIL, FGD1, TGFB1, KRT7, STARD4, SEPTIN5, EDN1, VEGFB, EPB41L3, RNF150, ENTREP3, INSIG1, GATA3, NPAS2, NFIX, NPTX1, CSRP1, ID2, GPR161, LTBP4, SOBP, FBXL16, TRHDE, TMEM8B, TRIM5, NMNAT2

Column: 41598_2021_93506_MOESM2_ESM.xlsx-STable_17-Unnamed_1
Caption: Total RNA (**1**)  Supplementary Information 2
Genes (65): LIMS2, PLAC1, STC2, PLCB4, TMEM8B, GPR161, ENTREP3, LIF, GATA3, NMNAT2, THBS2, FBXL16, EDN1, VEGFB, LTBP4, TTC3, F2RL2, FHOD3, FAM167A, TRIM5, INSIG1, PDGFRA, SVIL, FGD1, SPATS2, SREBF2, OSBP2, SEPTIN5, TRHDE, PCDH9, ANGPT1, KRT7, ATF5, EEF2K, CSRP1, NPTX1, TPM2, SOBP, EPB41L3, CNR1, ATOH8, TGFB1, C1orf54, PLAU, UST, SIX4, KRT80, RNF150, PLEKHA7, SLC6A6, STARD4, MFHAS1, NEDD4L, FADS1, CDKN1A, TNC, NPAS2, NFIX, MYL6, IRF2BP2, KCNJ2, ID2, SERPINE1, BHLHE41, IVNS1ABP
